Source: Rummagene, which extracts columns of genes from supplementary tables. Genes are given as human symbols even where the study used another organism, and not in the table's order.

Genes (76): MYB, QKI, HIP1, KANK1, FGFR3, CEP85L, CHTOP, ETV6, SRGAP3, ZCCHC8, GNAI1, SLMAP, EWSR1, MACF1, TFG, KTN1, NFIA, CIC, RNF213, TRIM24, DGKB, KLC1, RBPMS, CCDC88A, MAD1L1, SETD2, SPTBN1, KCTD16, CLCN6, MAP2, MKRN1, ATG7, YAP1, AGBL4, PTPRZ1, NOS1AP, TMEM106B, BTBD1, MN1, TPM3, FGFR2, CHCHD3, CLIP2, ATXN1, AGK, RNF130, VCL, GOPC, GTF2I, PRKAR2A, BCOR, FYCO1, ARHGEF2, PPP1CB, ZFTA, SLC44A1, KIF5B, EML4, SPECC1L, FXR1, NRF1, GIT2, PAX3, NAB2, TRIM33, NAV1, PLAGL1, MYO5A, FAM131B, TLE4, KIAA1549, NACC2, FGFR1, PATZ1, EP300, MSI2
Column: 401_2022_2405_MOESM1_ESM.xlsx-fusion_genes_in_CNS_neoplasms-N_terminal_Partner
Caption: Supplementary file1 (XLSX 24 kb)

Genes (47): SIRAL1, INA, RELA, PHGDH, TACC1, MN1, PCDHGA1, YAP1, BRAF, NCOA1, NTRK1, ALK, RAF1, BEND2, NTRK2, BCOR, MAML2, LEUTX, CREBBP, CTNNA3, CREM, MAMLD1, CREB1, CLIP2, NCOA2, NTRK3, DUX4, SMARCA5, WT1, MAML3, PRKCA, FOXO1, STAT6, ROS1, SHTN1, CXXC5, QKI, TACC3, ETV1, MMP16, ROBO1, PATZ1, MET, NUTM1, PLAGL1, SLC26A11, ESR1
Column: 401_2022_2405_MOESM1_ESM.xlsx-fusion_genes_in_CNS_neoplasms-C_terminal_partner
Caption: Supplementary file1 (XLSX 24 kb)

Paper: PMC8960661
